Source: Rummagene, which extracts columns of genes from supplementary tables. Genes are given as human symbols even where the study used another organism, and not in the table's order.

Genes (13): ATP5F1A, ATP5F1B, ATP5F1C, ATP5F1D, ATP5F1E, ATP5ME, ATP5MF, ATP5MG, ATP5PB, ATP5PD, ATP5PF, ATP5PO, MT-ATP8
Column: 41467_2018_5655_MOESM6_ESM.xlsx-FINAL_LIST_SELECTED_PROTEINS-Protein
Caption: Supplementary Data 1

Paper: PMC6109181
